Gene lists read by software from the paper's tables and supplementary files (Rummagene). Names were converted to human gene symbols, whatever the organism studied; row order is not kept.

Genes (46): CCL25, CCL27, C1R, CCL17, CCL28, CCL20, C2, CASP3, C4BPA, CCL22, C1S, C7, CASP10, CCL3L1, C4B, CCL11, CCL2, CC2D1B, C1QBP, CCL4, CCL21, CCL26, CCL24, CCL13, C6, CASP1, CASP8, CCL18, C1QB, CCL23, CARD9, CAMP, CCL15, C3, C9, CARD11, CCL14, C3AR1, CCL1, CCL3, C8A, CCL19, C8G, C5, C8B, CCL16
Column: jitc-13-8-s001.pdf-1-C1QA

Genes (45): CD274, CCR6, CCR7, CCR9, CD34, CCND3, CD164, CCR2, CD36, CD1D, CCR4, POLR1G, CCL8, CD1C, CD1A, CD1E, CD180, CD163, CD37, CD33, CD3D, CD200, CD28, CD14, CCRL2, CCR5, CD3G, CD207, CD22, CD1B, CD209, CD24, CD2, CCR3, CD160, CD19, CCR1, CCL7, CD244, CD276, CD247, CD38, CD4, CD27, CD40
Column: jitc-13-8-s001.pdf-2-CCL5

Genes (45): CD96, CD44, CD8B, CDK1, CKLF, CFP, CHUK, CD47, CD84, CEACAM6, CD58, CDH5, CDH1, CD48, CD74, CD79A, CHIT1, CFI, CD7, CLEC5A, CD99, CLEC4A, CEBPB, CD9, CD86, CD8A, CD79B, CD83, CD5, CD53, CD46, CFB, CFD, CD70, CD81, CLEC4C, CD63, CD80, CD6, CDKN1A, CEACAM1, CEACAM8, CD68, CD55, CD59
Column: jitc-13-8-s001.pdf-3-CD40LG

Genes (46): CXCL9, CSF1, CTLA4, CX3CL1, CSF2RB, CXCL11, CMA1, CXCL2, CR1, CSF3R, CREB5, COL3A1, CXCL6, COG7, CTSH, CSF3, CXCR1, CREBBP, CRP, CTSS, CXCL13, CT45A1, CXCL12, CREB1, CXCL3, CNOT10, CLU, CTSW, CSF2, CXCL16, CXCL1, CTAGE1, CXCL5, CLEC7A, CXCL10, CTAG1B, CTSG, CR2, COLEC12, CX3CR1, CXCL14, CTSL, CNOT4, CMKLR1, CTCFL, CSF1R
Column: jitc-13-8-s001.pdf-4-CLEC6A

Genes (46): F12, DDX43, CYBB, EWSR1, FCGR2B, CXCR5, ECSIT, DMBT1, EIF2B4, ETS1, RIGI, F13A1, DOCK9, DHX16, FCER1G, DEFB1, DNAJC14, EGR2, FCGR1A, CXCR4, EGR1, EPCAM, CXCR3, DUSP4, FCER1A, FCER2, FADD, CYFIP2, ELK1, ENG, FAS, EOMES, ENTPD1, EBI3, CXCR6, ELANE, DPP4, EP300, DDX50, EDC3, FCGR2A, DUSP6, FCF1, CYLD, ERCC3, F2RL1
Column: jitc-13-8-s001.pdf-5-CXCR2

Genes (46): HLA-DPA1, HLA-DOB, HLA-G, HCK, HLA-E, HLA-DQB1, GZMM, GZMA, GTF3C1, HLA-B, HLA-DPB1, FUT5, FOXP3, HLA-DRB3, GATA3, HLA-DRA, GUSB, FYN, HAVCR2, FPR2, HLA-DQA1, HLA-A, HMGB1, GPATCH3, HLA-DMB, FOS, GAGE1, GZMK, FN1, G6PD, FUT7, HDAC3, GPI, FLT3, HPRT1, GZMH, GZMB, FLT3LG, HAMP, HLA-C, GNLY, HLA-DRB4, FOXJ1, HLA-DMA, HRAS, FEZ1
Column: jitc-13-8-s001.pdf-6-FCGR3A

Genes (46): IL11, IFITM2, IGF1R, IFI27, ICAM4, ICAM2, IL12RB2, IL15RA, ICAM3, IFNA2, IL10RA, IL12RB1, IFIH1, IDO1, IFI35, IFIT2, IL13RA2, IL10, IFNL1, IGLL1, IL11RA, IFNA8, IFNA1, IFNAR2, IFNA7, IL13RA1, IGF2R, IL12A, IL12B, IFNGR1, IL15, IFI16, IFNAR1, ICAM1, ICOS, IKBKE, IKBKG, IFIT1, IFITM1, IFNG, IKBKB, IFNB1, IL13, ICOSLG, IFNL2, IFNA17
Column: jitc-13-8-s001.pdf-7-HSD11B1

Genes (46): IL25, IL17RB, IL6ST, IL34, IL32, IL5, IL26, IL23R, IL1B, IL1RAPL2, IL2, IL36R, IL3RA, IL22, IL2RB, IL23A, IL3, IL24, IL17RA, IL4, IL18, IL17F, IL22RA1, IL1A, IL22RA2, IL18RAP, IL4R, IL2RA, IL1RN, IL27, IL7R, IL18R1, IL5RA, IL21R, IL6, IL2RG, IL33R, IL17A, IL6R, IL7, IL1R2, IL1R1, IL17B, IL19, IL1RAP, IL21
Column: jitc-13-8-s001.pdf-8-IL16

Genes (46): MAP3K7, LGALS3, KLRK1, LRP1, LCP1, MAP2K1, LILRA1, LCK, LY9, LRRN3, LAG3, LTBR, MAGEA1, LAMP2, LILRA4, KLRF1, LIF, LY96, LTK, MAP2K4, KLRD1, MAGEA4, LILRB2, MAGEC2, LILRA5, MAGEB2, LAIR2, LYN, KLRG1, LAMP1, LILRB3, LAMP3, MAGEC1, MAP3K5, LBP, LTB, LCN2, MAGEA12, LY86, LILRB1, MAP2K2, MAF, LTF, MAGEA3, MAP3K1, LTA
Column: jitc-13-8-s001.pdf-10-KLRC2

Genes (46): PPARG, PRG2, NOTCH1, PAX5, NUP107, PIN1, POU2F2, PIK3CD, NT5E, PDGFC, PLAUR, PLA2G6, NRP1, NOD2, POLR2A, PASD1, NOL7, PPBP, PRAME, PRM1, PSEN1, PDCD1, PSMB9, PRF1, PDGFRB, PSMB8, PMCH, PLA2G1B, PSEN2, PSMB10, PIK3CG, NUBP1, PRPF38A, PPIA, PRKCD, PDCD1LG2, NOS2, OSM, PBK, PLAU, OAS3, PECAM1, PSMB7, POU2AF1, PRKCE, PNMA1
Column: jitc-13-8-s001.pdf-12-NOD1

Genes (46): RORA, SELL, SLC11A1, SMAD3, SMAD2, RELB, REL, SMPD3, SDHA, SLAMF7, SF3A3, RUNX3, S100A8, REPS1, PYCARD, SLAMF6, PTGDR2, RUNX1, SIGIRR, S100B, RPS6, RELA, S100A7, SAP130, PTGS2, PTPRC, SH2B2, RRAD, SIGLEC1, SH2D1A, S100A12, SERPING1, ROPN1, SBNO2, SH2D1B, RAG1, SELE, RORC, PVR, SOCS1, SEMG1, SELPLG, RIPK2, SAA1, SLAMF1, SERPINB2
Column: jitc-13-8-s001.pdf-13-PSMD7

Genes (46): STAT3, TICAM2, TBP, TLR10, TIGIT, TAP2, TLR2, TBK1, TICAM1, SYK, STAT4, TCF7, TIRAP, THY1, SPACA3, STAT5B, SSX1, THBS1, TAB1, TLR3, TFE3, ST6GAL1, TBX21, SPN, SPANXB1, TLR1, SSX4, THBD, SPP1, TFRC, TARP, TFEB, SYCP1, TGFB2, SYT17, STAT1, SPO11, SPINK5, TAP1, TANK, TAL1, TGFB1, STAT2, TAPBP, TLK2, STAT6
Column: jitc-13-8-s001.pdf-14-SPA17

Genes (18): ZAP70, XCR1, ZNF346, USP39, ZNF143, VCAM1, VEGFC, XCL2, ZNF205, VEGFA, ULBP2, YTHDF2, TXNIP, UBC, ZC3H14, TYK2, USP9Y, ZKSCAN5
Column: jitc-13-8-s001.pdf-16-TXK

Paper: PMC12336593
